Paper: PMC11735613
Gene lists read by software from the paper's tables and supplementary files (Rummagene). Names were converted to human gene symbols, whatever the organism studied; row order is not kept.

Column: 41467_2025_56054_MOESM1_ESM.pdf-1-Gene
Genes (8): SAMD4A, MPPED1, RTN4RL1, KCNJ12, EGFR, WIPI2, JAZF1, RASGEF1A

Column: 41467_2025_56054_MOESM1_ESM.pdf-5-Unnamed_3
Genes (17): CAMTA1, TAS1R3, VWA1, MEGF6, C1orf159, PRDM16, CFAP74, CCDC27, GABRA1, ALDH1L1, TFDP1, CRYBA2, CRYAA, FRYL, AGRN, PAX7, RPS6KB1

Column: 41467_2025_56054_MOESM3_ESM.xlsx-Data_1-Gene
Genes (51): C1orf159, PAX9, DMRTA2, MSI2, TSC2, RUNX1, CCDC40, TRIM15, BCAT1, GALR1, HOXA9, SAMD11, ZIC4, BAIAP2, OTX1, ESYT2, EGFL8, SKI, TTLL10, WNT3, EGFR, PACS2, DPP6, AGRN, CYFIP1, IFT140, CASZ1, COL23A1, PHACTR1, VPS13D, NCOR2, WRAP73, HOXA10, NADK, GRIA4, SEPTIN9, HOXD9, RGS12, NEURL1, CRMP1, TFAP2B, EPHA10, TBX4, FOXK1, SIM1, MAD1L1, RAI1, GRM6, AGAP1, RNF39, TAS1R3

Column: 41467_2025_56054_MOESM4_ESM.xlsx-Data_2-Gene
Genes (28): PHACTR3, CNBD2, PTPN1, NCOA6, NCOA3, ZNF217, PLCB4, ACTR5, NOL4L, TRPC4AP, ESF1, OVOL2, TASP1, ASIP, NCOA5, VAPB, PCSK2, SLC23A2, TBC1D20, PLCB1, DEFB119, DEFB125, SRSF6, PRPF6, RBCK1, XRN2, PAK5, KIF16B

Column: 41467_2025_56054_MOESM6_ESM.pdf-4-PLCB1
Genes (18): OVOL2, TRPC4AP, NCOA3, NOL4L, NCOA5, ESF1, PAK5, ASIP, ACTR5, NCOA6, PCSK2, PHACTR3, TASP1, DEFB119, PLCB4, CNBD2, VAPB, KIF16B

Column: 41467_2025_56054_MOESM6_ESM.pdf-11-Unnamed_1
Genes (21): TBC1D20, PLCB1, PHACTR3, NCOA3, ESF1, NCOA6, NCOA5, SLC23A2, ASIP, TASP1, NOL4L, KIF16B, VAPB, PCSK2, CNBD2, ACTR5, OVOL2, DEFB119, PAK5, PLCB4, TRPC4AP

Column: 41467_2025_56054_MOESM6_ESM.pdf-12-Gene
Genes (5): SAMD11, TTLL10, C1orf159, NADK, TAS1R3

Column: 41467_2025_56054_MOESM6_ESM.pdf-13-SKI
Genes (24): ESYT2, COL23A1, CRMP1, HOXA10, RNF39, PHACTR1, RGS12, ZIC4, HOXA9, TRIM15, WRAP73, AGAP1, GRM6, VPS13D, CASZ1, EPHA10, NEURL1, MAD1L1, HOXD9, EGFL8, DMRTA2, FOXK1, TFAP2B, SIM1
